Gene lists read by software from the paper's tables and supplementary files (Rummagene). Names were converted to human gene symbols, whatever the organism studied; row order is not kept.

Genes (15): ABCG2, NFATC3, KIF20A, PIK3R3, RUNX1, TRIM14, SIRT1, ZIC5, KIF2A, NRAS, MED31, ITGA1, ALDOA, MGMT, RNF2
Column: IJBMS-28-3.nxml-Table_1-Target_gene

Genes (9): PRRX2, XPR1, HOXC8, HOXB5, SPI1, ISL2, E2F1, YY1, RREB1
Column: IJBMS-28-3.nxml-Table_2-Target_gene

Paper: PMC11771335
